Paper: PMC6754739
Gene lists read by software from the paper's tables and supplementary files (Rummagene). Names were converted to human gene symbols, whatever the organism studied; row order is not kept.

Column: NIHMS1049110-supplement-Data_File_S2.xlsx-Fig2F-Interaction_Data
Caption: linear regression and goodness-of-fit tests in GraphPad Prism. Individual subject-level data are provided in **data file S2**  Data file S2. Individual subject-level raw values for all experiments (Excel file). Reference (73)
Genes (23): HIC1, RAB5A, FGF2, IL2, CCM2, TRIP10, FBXW5, MBD3, DPP4, TNFSF12, IFNG, CTBP1, GBP1, APC, MEF2A, NRIP1, BMP6, HGF, FASLG, GAA, RCAN1, PLK4, THRA

Column: NIHMS1049110-supplement-Data_File_S2.xlsx-Fig2F-Unnamed_2
Genes (31): ACSL4, GBP1, DPP4, FASLG, APC, CA12, THRA, SLC7A11, IFNG, SNAPC1, CXCL9, DNAJC10, RAB5A, IL2, SRGN, CCNG2, MMD, CTBP1, TRIP10, MEF2A, FGF2, FBXW5, RHOB, HIC1, NRIP1, PLOD1, TNS3, PLA2G4A, RCAN1, PPP3CA, RARRES2

Column: NIHMS1049110-supplement-Data_File_S1.xlsx-Table_S2-Entrez_Gene_Symbol
Caption: patients immediately before and about 1 month after their TAVR procedure (table S1 in **data file S1**)  Data file S1 contains the following supplementary tables:Table S1. Patient information.Table S2. SOMAscan proteomic results.Table S3. GO analysis for pre-TAVR serum factors.Table S4. GO analysis for post-TAVR serum factors.Table S5. Transcriptomics results for VICs treated with pre-TAVR versus post-TAVR serum.Table S6. KEGG enrichment for up-regulated genes in pre-TAVR samples.Table S7. KEGG enrichment for down-regulated genes in pre-TAVR samples.Table S8. Sex-specific analysis of proteomic data.Table S9. Sex-specific analysis of transcriptomic data
Genes (268): SERPINE2, PROK1, JAK2, IL19, ANXA2, RASA1, F3, NOTCH1, CKAP2, TNFSF11, PLA2G10, ACVR1B, EFNA5, DSG1, SFTPD, CHL1, A2M, CD5L, SERPINA3, BMPR1A, HNRNPAB, BPI, TNFRSF10A, TNFSF14, DKK3, KLRK1, LY9, GFRA1, PIANP, STX1A, TK1, CCL13, LCMT1, LRP8, YWHAE, ASGR1, FGR, C6, CSRP3, PIK3CG, HSPA8, MB, CD84, PDGFRB, CD109, FGF2, SHH, CCL20, HAMP, HMGB1, SEMA6B, RSPO3, C3, BCAN, XRCC6, GSTP1, TGFBI, SFRP1, CSNK2A1, H2AC25, TXNDC12, BMP10, FRZB, CMA1, LAYN, APOA1, ADAMTS13, PDE5A, BSG, GPI, SYNCRIP, MMP8, UBC, NAGK, BGN, PDXK, MAPK13, RNASEH1, CASP2, INSR, CA9, PDE4D, GCG, SMPDL3A, TEC, ENG, ERP29, NRXN1, TNFRSF11B, DYNLL1, CD200, NTRK2, ACVRL1, FABP3, IGF1R, PLAU, GPD1, CLU, MSTN, CYP3A4, PTH, FASLG, MAP2K2, SPOCK2, SMOC1, PPY, PCSK9, TOP1, LPO, IL17RC, AZU1, CTSH, CST7, ANGPT4, CD33, BMP7, VTN, HNRNPA2B1, CTSF, CDNF, RPS3A, S100A12, EFNB2, LGALS9, TNC, IMPDH2, ICAM2, MMP9, NTRK3, SEMA6A, CDH6, ADAM9, ENO1, PDE3A, CNTN1, CFHR5, ACP5, RPS7, HK2, IL17RB, CNTFR, MAPKAPK3, VEGFA, DDR2, GPC3, LCN2, COL23A1, RPS3, FAM107B, KDR, CFL1, SEMA3E, IFNG, OLR1, CEBPB, ICAM5, CXCL16, AIF1, ANXA1, PLA2G1B, STAT6, PGLYRP1, INS, PGD, IL2, TLR4, MPO, ASAH2, MMP12, CTSG, ARG1, HSPD1, FGF20, LYVE1, UNC5D, FGF12, SPARCL1, PARK7, H1-2, FGF1, CPNE1, LTA, PES1, MAPK11, CST3, GNLY, WIF1, IL16, AGRP, DCTN2, CXCL9, NPPA, PDCD1LG2, HDAC8, COL18A1, EDA, PTN, ANGPTL4, ELANE, NPPB, TP53, CLEC7A, ICOS, HSD17B1, NAMPT, SLAMF7, ESM1, MFRP, CD86, COLEC11, TFF1, CHRDL1, CNTN4, IL1RAP, MDK, ITIH4, TF, BMP6, BMPER, SOD2, DAPK2, CTSE, LTBP4, RGMA, APOE, COLEC12, TNFSF18, KRAS, CCL23, CA6, FGF18, ICOSLG, TBP, IMPDH1, SERPINA5, FLRT3, PON1, PRTN3, L1CAM, NRCAM, PIM1, TNNI2, PTGS2, MED1, BCAM, CFP, IL1B, EGFR, CRISP3, TNFSF12, GRK2, CXCL1, BCL2L2, TNF, IGFBP1, IDS, PTEN, EDA2R, EIF4A3, DLL4, IL24, LTF, ERAP1, NTN1, ACAN, IGFBP7, ROBO2, EFNA3

Column: NIHMS1049110-supplement-Data_File_S1.xlsx-TableS5-Gene
Genes (1130): TM7SF3, TSPAN5, ANP32E, GLI2, STK17B, TPRN, ALDH1A2, GADD45B, CALCRL, ZNF358, CCDC88A, CFD, SPRED1, COMTD1, ZNF574, SRSF11, HCN1, CTDSPL, GPR137B, CCND3, SRC, NCAPG2, LPAR6, ITGB5, NAMPT, VPS28, NBL1, DVL1, EDNRB, SMAP2, PIK3C3, NR2F2, MTSS2, NUMBL, ERCC2, PBX1, ITGA8, ZFP36L2, MRAS, SERINC1, CTDSP2, EIF3F, SESN3, DSEL, FLOT2, RSF1, KLHDC2, LRRC3, PTTG1IP, CEMIP2, GRK6, FUCA1, KIT, TKFC, TIA1, SFRP4, MON1A, MAP3K10, CROT, TGFB2, P4HA1, PPDPF, THSD4, ADAMTS6, NADK, RIMS3, CTHRC1, UBAC1, TBC1D4, TMEM70, CTBP1, HGF, ACSL4, HERC4, MATN4, MAGT1, TMTC2, ANK2, CFAP69, THNSL1, CLDN12, SHB, MICAL3, OTULINL, PUF60, PLTP, KLHL21, ATXN7L3, ATP10D, KMT2E, CDC42EP2, SMOC1, NRIP1, PLAT, GCLM, DENND2B, SKA1, NBN, MRTFA, SLC8A1, CALR, ABHD17A, OCIAD2, LRRIQ3, GAS6, LIMK1, ANKRD39, RNPEPL1, ZBED4, RBM42, CACNB3, CPXM2, ZNF608, TNRC6B, CEP97, KCNJ2, CLMN, MCM10, ATP2B2, ACTN1, WASHC1, PUS1, OPLAH, PLPP3, CLIP2, SERPING1, SPSB3, ZNF444, ERP44, RARA, BCL7C, RECQL, EPHB4, GALNT18, NTM, SGMS1, TM4SF1, ZGPAT, TULP3, MAPK8IP1, TTLL12, FAM110C, AGTR1, UBA52, TXNIP, PIEZO2, MAMDC2, PCSK1, S100A4, ALDOC, MOSPD2, MAST2, FRRS1, HILPDA, MYC, MIA3, TSEN34, NUP93, MYOM1, DMPK, EZH2, USP22, DNAJC9, FZD7, ATAD2, MCM7, PDIA3, PLPP1, VPS37D, PRUNE2, EDIL3, CCDC92, DNAJC3, P2RY1, CRYL1, MYO1C, MKNK2, MYRF, ARL4D, GPSM1, SLCO2A1, TSPAN10, GLTP, NRCAM, BOK, DGKQ, TMEM121, TGFBR2, ANGPT1, PLEKHA7, PNISR, RPS6KA4, C1QTNF6, SESTD1, FSCN1, MYOCD, SMC2, IAH1, PPP4R3B, CORO2B, OLR1, SAMD8, KIFC3, CAMSAP1, FHL1, ZGRF1, FBXO44, PLBD1, GCFC2, CCNG2, IER5, MSRB1, DGAT1, FJX1, OXTR, MLLT11, ATF7IP, PRRX2, ITGA6, TMT1A, AGPAT2, GAA, DNPEP, JAG1, PID1, LRFN4, GPRASP3, NPRL3, RAD50, LRP3, TRIP6, MAP1S, PARP14, TLE3, GOLGA4, TFPI, TLNRD1, PPP1R26, DHX29, PDE4B, MTHFR, PRDX6, MAOA, SLC44A1, JUND, MFSD12, PHLDA3, PKP2, MOB3C, EHD1, PROX1, MBD3, SLCO1A2, CCDC85A, CBFA2T2, VSTM4, TSLIG3B, RGS4, TAF2, GBP1, TENT5A, ARHGAP1, CLSPN, SLC49A3, EBF4, STAT1, DUSP22, TRIP10, BMAL2, TP53I11, PDCL, PRPF40A, ECM1, PTPRK, ARRDC4, TRPM7, NPDC1, DUSP14, TRAF5, AHR, TNIP2, MAP3K13, SPPL2A, EDNRA, RIMS2, BTBD6, KCNJ4, ZNF205, OSBPL6, RPS15, LPAR1, DZIP3, STX11, RPS6KA3, CCDC47, TAX1BP3, RXFP4, UCK1, VPS51, SERPINE2, RETREG2, VARS1, INPP5E, PHGDH, MEIS1, ALDH16A1, TESK1, NLN, SEC14L1, CRMP1, STRN4, TRA2A, FBLN2, PPP1CA, ARAP1, SULF1, PDLIM2, SCRIB, PGAP2, CETN3, TMEM45A, TUBA1A, PALM, TELO2, GPCPD1, MYH10, HCLS1, GPI, WFDC1, RAD51D, TGFB1I1, AQP3, KIAA1671, GRB10, THAP5, TIMP3, SEC11C, GPRC5C, PIK3R1, CHCHD3, LIN7A, CLCC1, GSE1, PGA5, CACNA1C, EXOC4, CANX, KCTD2, DLGAP5, IDUA, MYH11, ZNF511, PLOD1, ABL2, ARHGEF2, NNAT, POFUT4, SH3KBP1, SNAPC1, RTP4, TRAM1, SPOPL, LRP6, OLFML2B, OSGIN2, CLP1, THRA, CDC42EP1, TMEM268, NMT2, AVPI1, BAIAP2, SEC63, OPA1, ZNF37A, DBN1, PDK4, RASA3, NDUFV3, LIPA, BAG4, ERO1A, LHFPL6, PPP1R12B, NKD2, VEZT, THAP11, PCBP4, FIBIN, PLD1, IRF2BPL, CDC42EP5, RCAN3, ICOSLG, FAM171B, SSH3, FBXO5, NPHS2, LMO2, PRSS12, TMX3, FOSL2, PALM2AKAP2, CDH6, SSX2IP, SLC4A4, PLPPR5, MYADM, A4GALT, LZTS2, FUBP1, CLEC14A, FXR1, KCNMA1, PLEKHG5, LRRN3, PAK4, SLC2A13, ATAD5, RAB13, RAB27B, ZNF592, CYTIP, ESCO1, NUDCD3, RPN2, RNF19B, FBLIM1, PSMD12, LMAN1, ID2, ADAM10, MUL1, KLF16, KCNN3, SPHK1, HDAC7, THSD7A, DUSP4, CCM2, SAMD4A, CEBPA, MAMLD1, ITIH5, TRPS1, PKNOX2, POU2F1, PWP2, DAPK3, GLUL, MAP3K8, SYNM, PTPRG, RPS5, SVEP1, GDF6, TRAF7, AKR1C1, GOLM2, SELENBP1, TXNRD3, RCOR2, RSAD1, HIBADH, NABP1, HES1, CCDC102A, NPAS2, ADGRL4, VEGFB, FAM168B, KCNE1, TUBB6, ZNF367, DNAJC10, CPEB4, FAAP100, ULK2, RASL11B, GABPB2, NEDD4L, MAP1LC3A, RAB3IL1, GLI3, SIAH2, CAVIN2, AFF1, POPDC2, LUM, SMPDL3B, MEF2A, POMGNT1, TMEM109, LMCD1, PDCD4, U2SURP, SDC2, DDAH1, EEF1AKMT1, CAVIN3, INHBB, RAB5A, CD46, MCRIP1, FUT8, EFEMP1, CASP3, CREBRF, XPNPEP1, HMMR, PPP3CA, STX6, ARSJ, KITLG, ZDHHC23, FIGN, TLR3, AIP, PCLAF, ROCK1, HSPBP1, DLG2, MFSD6, ANKRD13B, SNAI1, EOGT, TSPYL2, RGS7, EFNB2, B4GALT2, H6PD, GTF2IRD1, VCAN, SLIT3, GCC2, SCRN1, RTN2, UBE4A, GALK1, ZYX, DACT1, CYP4V2, NUB1, CCPG1, GAREM1, PDPN, CORIN, TSPAN7, FRMD6, TLE5, HTR1B, HIC1, IER5L, COL11A1, SELL, ITPR1, MLKL, PORCN, DBNDD2, APOA1, SMC4, AFAP1, ETV6, ILK, CACNG7, GINS1, CSK, ZNF865, FKBP7, PEG10, ADAM19, SNRPB, NQO1, PAG1, RCAN1, CAPN15, VASP, APBB1, LARGE1, DUSP10, ZRANB2, RNF11, LARP7, ATAD1, CERS6, SLC7A11, FADD, ATP2A2, KCTD17, LZTS3, LRRC31, IGFBP7, DEAF1, PECAM1, CSRNP1, PREX2, SPRN, SLC10A7, ADGRA2, KCTD15, CCNE2, PYCR3, SLC25A4, TSPAN13, DUSP8, CPXM1, ENTPD7, DDIT4L, RRAS, CNN1, RBMS1, SERPINB10, WRNIP1, RARRES2, DTX4, NIBAN2, RELL1, CHD9, MN1, FAM20A, IBA57, DCHS1, UHRF1, PLA2G4A, ISM1, CASK, TNFSF4, CENPV, FOXK1, NUCB2, PIN4, EVA1B, TOPBP1, SLAIN2, JADE3, OTUD6B, MGMT, GTF2A1, MSI2, CTSC, LATS2, ZDHHC8, PIK3IP1, EIF2AK2, NXPH2, CABLES1, ZNF853, RPS14, HMG20B, UBXN4, LIPG, TEAD2, PACS2, TMSB4X, MDGA1, P4HA3, RERE, FHL3, EMX2, ILDR2, LTBP4, NELFE, REL, SHC3, ERAP1, GYG2, SLC12A6, LRRK2, C1QTNF12, LRP11, NOP53, CD44, ACTR1B, HERC6, CENPB, IFIH1, MANEA, WSCD2, TMEM209, MIDEAS, HSP90B1, SEMA3A, VPS26B, TNPO1, NOTCH3, SMO, ALS2CL, RLN3, MCM4, S1PR2, IGSF23, PKIG, CKS2, DHFR, CORO1B, COMMD5, QDPR, SEMA3G, FIZ1, PPM1H, MET, MGRN1, LDB3, TMBIM1, SERPINE1, BBX, DNAJB11, KLHL24, MCCC2, QSOX1, SYNJ2, CARD10, PCSK1N, PLEKHG2, ECM2, RAB8B, DCHS2, BMP2, MEDAG, LPCAT4, TRIM47, HSF1, PHC1, JPH2, GAPDH, CDH7, PLK4, MFAP5, STAT2, RGS2, MBNL1, AGAP3, ASPN, AMOTL2, ANGPTL4, LENG9, RNF150, NFKBIA, MMP1, FKBP2, PCDH7, CNDP2, RNF144B, ELL2, CSRP1, PRNP, WNT5A, GPHN, PHB2, MAP3K7CL, F5, ARHGEF9, ENTREP3, LAGE3, PPP2R1A, BRCA1, CALU, TTLL4, EFHD2, DACT3, KLHL28, TBCD, NRDC, IL11RA, NTNG2, SLITRK6, MMP16, PLCB1, YWHAH, TRIM3, CDA, KTN1, GET4, IFI44L, PDZD8, AP5B1, B3GALT4, WTIP, UGGT1, JPH4, MELTF, ENPP2, MYL9, C1QTNF1, RHBDF2, ARHGEF25, PTK7, DPP4, ADM, DAAM2, CIRSR, KCNE4, LMOD1, MARCKSL1, B4GALT6, MEX3D, TSSC4, CRISPLD2, FIBP, MASTL, HSPA13, MEGF6, ANAPC2, FAM171A2, ZNF768, TSPO, RCN2, IFRD2, IRAK1, LAMA4, TCF7L1, COL26A1, TMEM250, ANO1, CTDSP1, AKT2, AGL, SORBS3, ARHGAP23, FBXO17, TRIT1, SYDE1, NR4A2, PTOV1, COBLL1, ATRX, PDLIM7, GSN, TNRC18, NHERF2, LMO4, GPR156, FBXW5, SLC12A2, TAGLN, FDFT1, SRM, KANK1, ANKS1A, CPT1B, MXD1, SLIT2, TERF1, SLTM, FNDC1, FNIP1, FBP1, DGKZ, BCL3, EVI2A, ACTA2, CST3, ATP2B1, ITGB3, KLHDC8B, VWA8, HNRNPA2B1, CHST15, MCM3, PXDC1, PCED1A, ZBTB11, OBP2B, PDIA4, CYP7A1, FNDC3B, CYTH3, IL27RA, CDR2L, GLI4, PRPF39, MEIS3, TRPC6, TMTC3, ANGPTL5, SGO2, KAT8, MFAP2, SMAD7, FOXC2, GFPT2, LLGL1, MPRIP, DPY19L1, TMEM98, CDCA2, FAM111A, OLFM2, TMED10, C1QTNF3, TYRP1, SH3RF1, CRABP2, PPP1R35, EDC3, UBALD1, STK17A, TGFBI, ABL1, SEMA6B, MBOAT1, PLSCR3, OBSL1, SAMD14, TBXA2R, RPL18A, ARL1, PI15, RDH10, PTX3, BRWD3, MDFIC, AQP1, CHMP6, PDE7B, HTRA1, COL4A5, IL2RB, CCNT2, PHIP, ARAP2, VOPP1, CNOT6, RHOD, RXRA, MANSC1, FOLR2, HAS3, GPR153, EVL, SLC1A3, ERLEC1, MAP2, YOD1, MAFK, CYP20A1, PTMS, PALS1, ITGA4, ARL6IP1, INMT, RBPMS, DIDO1, CEBPB, CCND1, EPAS1, NEDD9, ADAMTS17, ELN, FSTL3, MYLIP, SEMA6A, NDP, CA12, NINL, TYW2, TMEM200B, LOXL1, CDK2, POLK, PDE10A, NR2F6, AKIRIN2, SYN1, TBC1D25, AKAP9, CCDC141, B4GALNT3, SMIM14, HAT1, ORC1, CD59, TIGD5, MMD, TRABD, IER3, PIM1, MAP2K2, CYP27A1, SULF2, PKD2, MAPK7, RAB11FIP3, ITPR2, COPRS, SLC25A37, RPL13, BTBD2, LXN, PIK3CB, MIF4GD, RGS17, EHHADH, SNX8, NACC2, ERBB2, HLTF, BAZ2B, MFAP4, APC, MKLN1, LRRC7, ZNF524, SLFN11, LIMS2, CTSL, PPL, TP53INP2, DENND4A, MTURN, MTA1, TOLLIP, MPZL3, TMEM132A, SGCG, CD200R1, DTX3L, RGMA, WDHD1, ISLR, GLA, ACTG2, DMWD, CDK2AP1, INF2, KCTD12, ACTA1, FAM111B, MIPEP, MICAL2, CDKN2C, TNS3, CLPB, PTER, HYOU1, KLF11, RTN4RL2, RCAN2, ADARB1, TTF2, MTSS1, SLC2A4RG, GRID2, POSTN, RASSF9, GLIS1, EPOR, ARHGDIB, NGLY1, CRYAB, PSMD14, FNDC3A, TAF15, TNFRSF21, IL6ST, CA5B, ST8SIA4, HSPB1, LUC7L3, PPP1R14B, AHRR, KLF2, RNASE4, ACAP2, TMEM151B, CCDC120, DLG1, FXYD5, STK40, APOE, FLI1, PALLD, KIF11, TMX1, FSCN2, ACTB, ABCC4, MSH2, AJUBA, PPP1R14A, DENND1B, SLITRK2, MIPOL1, TSTD3P, HAPLN1, PPARGC1A, NCOA4, MRPL10, FBXW4, PHF21A, BDKRB2, TNXB, CENPE, CRIP2, CACNA1H, MYO6, TFPI2, TCEA2, VLDLR, CARS2, ERAP2, YBEY, ZNF182, LZTS1, TMEM119, BPHL, JADE2, SRGN, RRM2, SP140, PHETA2, LGR4, RNASET2, ITGA10, HTR2A, SREK1, RHOB, LPL, MMP17, ZNF579, PDE4D, MGAT4A, EFEMP2, NIPAL4, PROCR, ANKRD50, PIR, CD34, ECE1, TXN

Column: NIHMS1049110-supplement-Data_File_S1.xlsx-Table_S9-Gene_Name
Genes (482): ITGA8, FNDC3A, SLCO1A2, MYH11, SYNC, WSCD2, SEMA3A, MAP3K7CL, IGFBP7, GLA, APOE, ITGA10, CNN1, IDH2, QDPR, DUSP4, EDIL3, NELFE, LRATD2, INF2, MTSS1, MKNK2, CRABP2, LPL, PCLAF, NCOA4, RGS4, GATM, ATP2A2, HAS3, IL11, LMO4, LBH, HGF, KIT, CORIN, FOSL1, SLFN11, CMKLR1, RUNX2, PTPRG, SPRN, ECM1, RIMS2, ANP32E, P2RY1, TMEM70, SEMA6B, DSTN, SEMA6A, RHOU, BMAL2, EVA1B, SLIT2, ITGA6, RPS15, PDE10A, NBN, SLC2A4RG, ATP2B2, RGS2, P4HA3, MFAP4, VSTM4, KCNE1, NCAPG2, SLC12A2, PPP3CA, ALAD, FBLN2, PI15, ZNF367, NOTCH3, KCTD12, TSPAN7, PLPP3, MPC2, PKIA, CBLN4, OLFM2, STAC2, NQO1, LXN, NRIP1, ITIH5, ATAD5, LIMS2, IL1RAP, VASP, SLC2A13, JADE3, ZWINT, TRPS1, MATN4, COL11A1, PTX3, CYP7A1, GPRC5A, JPH2, MYL6, PCSK1, HSPB7, KLF2, IL11RA, STEAP1, ITGA4, C1S, LPAR1, CCND1, HCN1, RDH10, CDC42EP5, CHST10, LMAN1, FERMT2, AREG, ITGB4, GALNT18, MSRB1, RAB30, ERO1A, ANXA8, S1PR2, CENPV, FOSB, NT5E, DUSP22, THSD7A, ZDHHC23, PBX1, HMGA1, WNT5A, S100A4, LRIG1, CAVIN2, TMEM119, PLEKHA7, TMEM255A, ZBED4, EDNRB, LRRK2, ADAMTS6, BRCA1, TGFB1I1, PCBP4, SNAI1, IDUA, PLD1, EFEMP1, MMD, KITLG, TUBA1A, TRPC6, PCED1A, GDF6, F5, OBP2B, NTM, TGFBR2, ZNF608, CDKN2B, LRP8, AHR, MYOCD, FAM13C, GRID2, GADD45B, FOXC2, CERS6, PLIN2, OSTF1, DLG2, OTUD6B, FBP1, FLOT2, MEIS3, GPCPD1, MAOA, ADM, CYP27A1, RPN2, LRRN3, ECM2, FGF14, CST3, EBF4, SH3KBP1, ANK3, ECE1, POSTN, SHC3, PALM2AKAP2, CTSL, DHFR, EXOC4, AKR1C1, AKAP9, PIEZO2, SELL, CPXM2, CTHRC1, IER3, PAWR, CRISPLD2, LZTS2, PRRX2, MOSPD2, CCDC85A, RELL1, RLN3, YOD1, SDC2, RAD50, HAPLN1, NMRK1, RPS7, HMG20B, ZFP36L2, ADGRD1, COL26A1, MET, CAVIN3, SERPINE2, ZNF853, STX11, KLHL24, RCAN1, USF3, CFAP69, SLC25A37, DDIT4L, NEDD9, HYOU1, SLC23A2, MMP1, BMP2, WFDC1, FZD7, CCDC47, AQP3, PKIG, PDE4D, SRGN, KCNN3, NLN, DNAJB11, TGFBI, TMEM200A, CA12, TMTC2, CNDP2, NKD2, PLCB1, KIF4A, ARHGAP10, WNK1, GIPC2, BMF, LMOD1, NR4A3, ASPN, RASL11B, CDH7, MYLIP, GFPT2, SKA1, ARL4D, ANKRD39, INHBB, CACNA1H, PLA2R1, TP53INP2, PDE4B, GPR137B, NUCB2, DUSP10, ANGPT1, MCC, CACNG7, BCL7C, CDC42EP1, ANGPTL4, PALM, MCTP1, RRM2, SLCO2A1, HIC1, TNFSF4, RGS3, MFSD6, LZTS3, GPR153, MYO7A, MAPK7, SLC4A4, KIAA1671, HSPB1, FAM111B, CENPE, PTPRK, ATAD2, RNF150, SPHK1, ANKRD50, HAP1, PLOD1, FXYD5, LHFPL6, MSRB3, MELTF, RARRES2, NREP, PRUNE2, STK17A, SMOC1, ANKH, ILDR2, TENT5A, NNAT, LRRC7, CEBPB, GCLM, GSE1, SULF2, SAMD14, PDLIM7, MYL9, SLC8A1, SMPDL3B, NDP, ITGB5, CPEB4, ERAP1, SYNM, TMSB4X, JADE2, PIM1, LOXL1, ANGPTL5, C1QTNF6, PPARGC1A, ABL2, PREX2, RYR3, HCLS1, IL16, MANSC1, PECAM1, SERPINE1, ZRANB2, CALCRL, IRF2BPL, A4GALT, DEAF1, HTR2A, MEF2A, OLFML2B, EFEMP2, DAAM2, TSPYL2, PKP2, NGLY1, TP53I11, LMO2, TBC1D4, CEMIP2, ACTA1, COBLL1, MEX3D, SLITRK2, LMCD1, SAMD4A, TBC1D8B, STX6, PDLIM3, ERAP2, SMC4, E2F7, CCDC107, CCNE2, MCM3, SMAP2, SERPING1, FRMD6, ACSL4, KLHDC8B, CDH6, CRYAB, YWHAH, TPM2, SNAI2, IL2RB, OTULINL, UGGT1, DSEL, SCRIB, PDE1A, DPP4, RPL13, AQP1, GAREM1, VCAN, ENTPD7, AKNA, ZMIZ1, FSCN1, PLAT, PPP1R14A, AGTR1, MYO6, VLDLR, CCDC112, SPPL2A, PNISR, VOPP1, MTSS2, SLC22A23, CPE, TM7SF3, DDAH1, SNTA1, AFF1, ARHGEF2, C1QTNF1, MYLK, C1R, LZTS1, FHL3, MSH2, SELENBP1, ARHGEF25, HMMR, MAGT1, SRD5A1, ETV4, SULF1, CLSPN, SLC1A3, ARSJ, RCN3, BAZ2B, OLR1, ITPR2, MDFIC, FIBP, NR4A2, TFPI, ACTA2, WASHC1, PALLD, HSP90B1, ITPR1, DNPEP, TAGLN, PDE7B, TLE5, MGAT4A, CACNA1C, PLPP1, ACTG2, PTCHD1, ELN, SCX, NPHS2, TNFRSF21, THSD4, CALR, CFI, CTSC, GYG2, AVPI1, IL27RA, PROCR, DACT1, MTURN, FNDC1, ADGRL4, CSRP1, MEIS1, GSN, TMEM47, LTBP4
